Paper: PMC12751647
Gene lists read by software from the paper's tables and supplementary files (Rummagene). Names were converted to human gene symbols, whatever the organism studied; row order is not kept.

Column: 12862_2025_2480_MOESM1_ESM.xlsx-TableS4-Table_S4_286_genes_of_loss-of-function_LOF_mutation_in_ISLAND_populations
Genes (242): TKT, ORMDL3, PLA2G2A, SCLY, FKRP, POLI, STK11IP, ARRB1, GOLGA1, PHF1, GTPBP6, FKBP2, TOR2A, DHODH, RIN2, TLR3, RPAP2, HS6ST1, YOD1, MRPS30, IL18, CCDC150, FABP3, SETDB2, CLEC12B, PAPLN, TMEM71, HMCN1, L3MBTL1, TMIE, TAF15, CEP89, SYCN, CENPP, IL17RC, TEX12, PFKFB2, RBMXL2, AOX1, CREB3L2, SDCCAG8, CCDC27, MYO7B, ARHGAP28, RNF223, GAREM2, BTNL2, CIDEB, CCP110, FDXACB1, ANKRD13D, PRSS50, TBPL1, SLC26A1, GALNTL6, BDKRB2, ENPP4, NUDCD3, NFIA, CUZD1, ILRUN, CMSS1, VPS13B, PER2, TMIGD3, NT5E, ADAMTS12, CUTA, TDRD1, ANKRD13A, CCT5, TMEM231, LRBA, ZCCHC17, TOMM70, KIF9, CCK, BCAR1, ADAM28, BTNL3, RERG, DUSP16, KREMEN2, SPACA6, PAK5, IDUA, LRRC69, FOCAD, IGHMBP2, AKT3, TNS3, DNHD1, IL2RA, CRELD1, MOCS1, RAP1GDS1, UTP20, SAMD4A, GABRB2, GRIN2C, FDXR, ETNPPL, PSCA, GOPC, KIFC1, DIPK1A, SPINK14, CCDC196, PMS1, SLC17A3, UPK1A, ATG10, PRDM2, PKIG, DCUN1D1, NEURL1, NOP9, GXYLT1, ATPSCKMT, MRTFB, TRABD2B, REC8, VCF1, FRMPD1, YIPF7, DPYSL4, RCC1L, GALNT2, CSRNP1, TADA1, PUM3, PCDHA13, TTC16, H2AZ2, OGN, AIFM2, ARHGEF10L, HNRNPC, ABHD5, PRICKLE1, YIPF5, STRN4, KRT8, ULK4, OSGEPL1, TP53I3, CFDP1, OSBPL1A, SNAP91, ITPKB, AMDHD1, NQO2, OPLAH, SLC2A12, RWDD2B, THAP4, CEMIP, DNAH9, SMCO4, CDH17, TMEM260, GFOD2, EPB41L2, CCDC38, WDR77, GTF2IRD2, ITGA9, PDHX, UBR2, NAPA, SGPP2, JAG1, PLCXD1, ZDHHC14, CCDC39, CHD1L, RPL5, FCHO1, MEMO1, TTC39B, ACSM1, CBR4, SERPINB3, ALG9, CP, F5, SSH3, JAKMIP3, DNAH14, SNX14, ITGB3BP, PRRT3, BCO2, PLCG2, NEU4, PKIB, MYT1L, VEGFB, TRPC3, LTB4R2, HPS3, SPATC1, TBC1D5, MRPL21, ANKRD39, SIL1, DSPP, ANKRD23, CLEC1B, RAB3C, GALNT15, SUPT3H, RALGPS2, MIPEP, PLA2G5, ARSG, NSUN3, KLHL18, RFX6, ICOS, AGMO, TMEM245, BAIAP2L1, KCNAB2, IL7, PKMYT1, PAQR4, PROM1, KCNH1, PDE7B, DNAJC4, BBS2, IPO4, DSCAM, MCHR1, DUOXA1, KCNK1, SFXN4, LMTK1, SPO11, SLC17A4, ORC4

Column: 12862_2025_2480_MOESM1_ESM.xlsx-TableS6-Table_S6_41_genes_in_outlier_regions_by_top_1_value_of_FST_and_XPCLR_between_ISLAND_and_NE_populations
Genes (28): RAB3C, PARP8, ACP3, RBMS3, RAB1A, KCNG2, DLGAP1, SLC35H1, CEP68, ANTXR2, AUTS2, BLOC1S4, SOBP, UBD, MIA3, MBTD1, PDE4D, TAF1A, SERTAD2, LYPLAL1, CTDP1, HHIPL2, VSTM2A, TFAP2C, BCAT1, ACSL6, ANKRD55, IL3
